Gene lists read by software from the paper's tables and supplementary files (Rummagene). Names were converted to human gene symbols, whatever the organism studied; row order is not kept.

Genes (9): ALDH1A1 CD44 CDH1 IL22 PROM1 SNAI1 SOX2 TWIST1 ZEB1
Column: 41598_2025_11271_MOESM1_ESM.docx-0-Target

Paper: PMC12274511
